Paper: PMC6656886
Source: Rummagene, which extracts columns of genes from supplementary tables. Genes are given as human symbols even where the study used another organism, and not in the table's order.

Column: 41598_2019_Article_47077.nxml--Gene_Name
Caption: Compared with the T2DM group, 75 down-regulated and **3**  Top 10 up-regulated and down-regulated circRNAsTFRCZNF337-AS1TNIKHMMRCCNB1YES1CUL4AASXL2YAF2LUC7L3TXLNG2PDDX3YZFYCLK4CHPT1ZNF833PSYNE1CCSRNF10CTPS1
Genes (17): ASXL2 CCNB1 CCS CHPT1 CLK4 CTPS1 CUL4A DDX3Y HMMR LUC7L3 RNF10 SYNE1 TFRC TNIK YAF2 YES1 ZFY

Column: 41598_2019_47077_MOESM2_ESM.xlsx-up-Unnamed_1
Caption: of 87 up-regulated and 2 down-regulated mRNAs in the DD group (Fold Change > **1**)  Supplementary data 1
Genes (84): ABLIM1 ANKHD1-EIF4EBP3 ANO9 ATP8B2 BACH2 BCL11B BIRC3 BLK CAMK4 CARMIL2 CCR4 CCR7 CD2 CD27 CD3D CD5 CD52 CDC25B CIB1 DDTL DDX11 EIF4B EPPK1 ERV3-1 ETS1 EVL FAM111A FLNB GIMAP4 GPR132 GZMK H3C11 H3C12 HIP1R ICOS IL11RA IL7R ITGA6 KAT2B KCNA3 LDLRAP1 LEF1 MED29 MYBL2 NELL2 NIPSNAP1 NOG OR2W3 PCED1B PEX6 PIK3IP1 PLAAT4 PLCG1 PLEC PLVAP POLR2J2 POLR2J3 PRAG1 PRKX PUDP RASA4 RASA4B RNF125 RPL18 RPL35 RPS4X RSAD1 SHISA4 SHISAL2A SIRPG SLAMF1 SLC7A6 SMIM3 TBC1D4 TMEM106A TMEM63A TSPAN18 TTC39C TTC9 UBASH3A WDR77 ZMAT3 ZNF732 ZNF841

Column: 41598_2019_47077_MOESM3_ESM.xlsx-up-Gene_Name
Caption: Compared with the T**2**  Supplementary data 2
Genes (30): ANK1 ASH2L ASXL2 ATP23 BTAF1 CCNB1 CCZ1B CUL4A DAP3 DENND1A HADHB HMMR LUC7L3 MFSD11 NBAS PASK PHC3 PHLPP2 PICALM RAB2B RGS10 RMND5A SLBP TFRC TNIK UBAP2 URI1 WDR1 YAF2 YES1

Column: 41598_2019_47077_MOESM3_ESM.xlsx-Sheet1-Gene_Name
Caption: Compared with the T**2**  Supplementary data 2
Genes (70): AFG2A ALG8 ANK1 ARID4A ASPH BPTF CCS CELF1 CEP128 CHPT1 CLK4 CNN2 CRPPA CTPS1 CWC27 DDX3Y DDX6 DNMT1 EIF3A ELF2 EML5 EP300 GIGYF2 GLRX3 GLT8D1 GOSR1 GPCPD1 HADHB HNRNPH1 HNRNPM ITGAX KMT5A LCOR MCTP2 MCU MIA2 NAP1L4 NARS1 NASP NCOA7 NEK1 NPL NSD1 PDAP1 PDIA5 PPM1B PRKDC PTGES3 PTP4A2 RAB6A RACGAP1 RALBP1 RIMKLB RNF10 RUFY2 SETD2 SIPA1L1 SKAP2 SLC15A4 SLC60A2 SLC7A6 SLTM SYNE1 TET3 TMEM50A UBAC2 UBAP2 UBXN4 XPO5 ZFY
